Paper: PMC7296121
Gene lists read by software from the paper's tables and supplementary files (Rummagene). Names were converted to human gene symbols, whatever the organism studied; row order is not kept.

Column: fmicb-11-01215.nxml--Gene_symbol
Caption: circRNAs showed significantly upregulated in TB patients (fold change > 2; p < 0.01) (**Table 2**)  circRNAs selected in Biomarker-screening phase by Arraystar Human CircRNA microarray V2 of pooled samples (three active TB patients, three healthy controls) with fold change = 2, and p < 0.01ATP5SLPDS5BAGPAT6ZNF652RBM5RAB11FIP1CNN2PITPNBLPXNNCOR2
Genes (10): CNN2 DMAC2 GPAT4 LPXN NCOR2 PDS5B PITPNB RAB11FIP1 RBM5 ZNF652
